Source: Rummagene, which extracts columns of genes from supplementary tables. Genes are given as human symbols even where the study used another organism, and not in the table's order.

Genes (11): IL15, IL17A, IL18, IL1B, IL22, IL26, IL27, IL31, IL6, IL7, LIF
Column: ar2333.nxml--Cytokine
Caption: list of these stimuli and their known or potential functions is provided in Table **4**  Overview of pro-inflammatory interleukins relevant to macrophage (dys)function in rheumatoid arthritisIL-1IL-18IL-33IL-32IL-7IL-15IL-21IL-6IL-31LIFOncostatin MIL-19IL-20IL-22IL-24IL-26IL-28, IL-29IL-12IL-23IL-27IL-17

Paper: PMC2246244
